Gene lists read by software from the paper's tables and supplementary files (Rummagene). Names were converted to human gene symbols, whatever the organism studied; row order is not kept.

Genes (455): ANKH, CLN3, CTNS, FLVCR1, FLVCR2, LETM1, LETM2, LETMD1, MAGT1, MFSD1, MFSD11, MFSD12, MFSD2A, MFSD2B, MFSD6, MFSD6L, MFSD8, MPC1, MPC1L, MPC2, MPDU1, MTCH1, MTCH2, NIPA1, NIPA2, NIPAL1, NIPAL2, NIPAL3, NIPAL4, NPC1, NPC1L1, OCA2, RHAG, RHBG, RHCE, RHCG, RHD, SFXN1, SFXN2, SFXN3, SFXN4, SFXN5, SLC10A1, SLC10A2, SLC10A3, SLC10A4, SLC10A5, SLC10A6, SLC10A7, SLC11A1, SLC11A2, SLC12A1, SLC12A2, SLC12A3, SLC12A4, SLC12A5, SLC12A6, SLC12A7, SLC12A8, SLC12A9, SLC13A1, SLC13A2, SLC13A3, SLC13A4, SLC13A5, SLC14A1, SLC14A2, SLC15A1, SLC15A2, SLC15A3, SLC15A4, SLC15A5, SLC16A1, SLC16A10, SLC16A11, SLC16A12, SLC16A13, SLC16A14, SLC16A2, SLC16A3, SLC16A4, SLC16A5, SLC16A6, SLC16A7, SLC16A8, SLC16A9, SLC17A1, SLC17A2, SLC17A3, SLC17A4, SLC17A5, SLC17A6, SLC17A7, SLC17A8, SLC17A9, SLC18A1, SLC18A2, SLC18A3, SLC18B1, SLC19A1, SLC19A2, SLC19A3, SLC1A1, SLC1A2, SLC1A3, SLC1A4, SLC1A5, SLC1A6, SLC1A7, SLC20A1, SLC20A2, SLC22A1, SLC22A10, SLC22A11, SLC22A12, SLC22A13, SLC22A14, SLC22A15, SLC22A16, SLC22A17, SLC22A2, SLC22A23, SLC22A24, SLC22A25, SLC22A3, SLC22A31, SLC22A4, SLC22A5, SLC22A6, SLC22A7, SLC22A8, SLC22A9, SLC23A1, SLC23A2, SLC23A3, SLC24A1, SLC24A2, SLC24A3, SLC24A4, SLC24A5, SLC25A1, SLC25A10, SLC25A11, SLC25A12, SLC25A13, SLC25A14, SLC25A15, SLC25A16, SLC25A17, SLC25A18, SLC25A19, SLC25A2, SLC25A20, SLC25A21, SLC25A22, SLC25A23, SLC25A24, SLC25A25, SLC25A26, SLC25A27, SLC25A28, SLC25A29, SLC25A3, SLC25A30, SLC25A31, SLC25A32, SLC25A33, SLC25A34, SLC25A35, SLC25A36, SLC25A37, SLC25A38, SLC25A39, SLC25A4, SLC25A40, SLC25A41, SLC25A42, SLC25A43, SLC25A44, SLC25A45, SLC25A46, SLC25A47, SLC25A48, SLC25A5, SLC25A51, SLC25A52, SLC25A53, SLC25A6, SLC26A1, SLC26A11, SLC26A2, SLC26A3, SLC26A4, SLC26A5, SLC26A6, SLC26A7, SLC26A8, SLC26A9, SLC27A1, SLC27A2, SLC27A3, SLC27A4, SLC27A5, SLC27A6, SLC28A1, SLC28A2, SLC28A3, SLC29A1, SLC29A2, SLC29A3, SLC29A4, SLC2A1, SLC2A10, SLC2A11, SLC2A12, SLC2A13, SLC2A14, SLC2A2, SLC2A3, SLC2A4, SLC2A5, SLC2A6, SLC2A7, SLC2A8, SLC2A9, SLC30A1, SLC30A10, SLC30A2, SLC30A3, SLC30A4, SLC30A5, SLC30A6, SLC30A7, SLC30A8, SLC30A9, SLC31A1, SLC31A2, SLC32A1, SLC33A1, SLC33A2, SLC34A1, SLC34A2, SLC34A3, SLC35A1, SLC35A2, SLC35A3, SLC35A4, SLC35A5, SLC35B1, SLC35B2, SLC35B3, SLC35B4, SLC35C1, SLC35D1, SLC35D2, SLC35D3, SLC35D4, SLC35E1, SLC35E2B, SLC35E3, SLC35E4, SLC35F1, SLC35F2, SLC35F3, SLC35F4, SLC35F5, SLC35F6, SLC35G1, SLC35G2, SLC35G3, SLC35G4, SLC35G5, SLC35G6, SLC35H1, SLC36A1, SLC36A2, SLC36A3, SLC36A4, SLC37A1, SLC37A2, SLC37A3, SLC37A4, SLC38A1, SLC38A10, SLC38A11, SLC38A12, SLC38A2, SLC38A3, SLC38A4, SLC38A5, SLC38A6, SLC38A7, SLC38A8, SLC38A9, SLC39A1, SLC39A10, SLC39A11, SLC39A12, SLC39A13, SLC39A14, SLC39A2, SLC39A3, SLC39A4, SLC39A5, SLC39A6, SLC39A7, SLC39A8, SLC39A9, SLC3A1, SLC3A2, SLC40A1, SLC41A1, SLC41A2, SLC41A3, SLC43A1, SLC43A2, SLC43A3, SLC44A1, SLC44A2, SLC44A3, SLC44A4, SLC44A5, SLC45A1, SLC45A2, SLC45A3, SLC45A4, SLC46A1, SLC46A2, SLC46A3, SLC47A1, SLC47A2, SLC48A1, SLC49A3, SLC49A4, SLC4A1, SLC4A10, SLC4A11, SLC4A2, SLC4A3, SLC4A4, SLC4A5, SLC4A7, SLC4A8, SLC4A9, SLC50A1, SLC51A, SLC51B, SLC52A1, SLC52A2, SLC52A3, SLC5A1, SLC5A10, SLC5A11, SLC5A12, SLC5A2, SLC5A3, SLC5A4, SLC5A5, SLC5A6, SLC5A7, SLC5A8, SLC5A9, SLC60A1, SLC60A2, SLC61A1, SLC66A1, SLC66A2, SLC66A3, SLC67A1, SLC67A2, SLC68A1, SLC6A1, SLC6A11, SLC6A12, SLC6A13, SLC6A14, SLC6A15, SLC6A16, SLC6A17, SLC6A18, SLC6A19, SLC6A2, SLC6A20, SLC6A3, SLC6A4, SLC6A5, SLC6A6, SLC6A7, SLC6A8, SLC6A9, SLC71A1, SLC71A2, SLC75A1, SLC7A1, SLC7A10, SLC7A11, SLC7A13, SLC7A14, SLC7A2, SLC7A3, SLC7A4, SLC7A5, SLC7A6, SLC7A7, SLC7A8, SLC7A9, SLC8A1, SLC8A2, SLC8A3, SLC8B1, SLC9A1, SLC9A2, SLC9A3, SLC9A4, SLC9A5, SLC9A6, SLC9A7, SLC9A8, SLC9A9, SLC9B1, SLC9B2, SLC9C1, SLC9C2, SLCO1A2, SLCO1B1, SLCO1B3, SLCO1C1, SLCO2A1, SLCO2B1, SLCO3A1, SLCO4A1, SLCO4C1, SLCO5A1, SLCO6A1, SPNS1, SPNS2, SPNS3, SV2A, SV2B, SV2C, SVOP, SVOPL, TMEM144, TMEM163, TMEM165, TMEM184A, TMEM184B, TMEM184C, TUSC3, UCP1, UCP2, UCP3, UNC93A, UNC93B1, XPR1
Column: 44320_2025_108_MOESM4_ESM.xlsx-dataset-Unnamed_1; 44320_2025_108_MOESM4_ESM.xlsx-dataset-Unnamed_3; 44320_2025_108_MOESM4_ESM.xlsx-dataset-Unnamed_36

Genes (440): CTNS, FLVCR1, FLVCR2, LETM1, LETM2, LETMD1, MAGT1, MFSD12, MFSD2A, MFSD2B, MPC1, MPC1L, MPC2, MPDU1, MTCH1, MTCH2, NIPA1, NIPA2, NIPAL1, NIPAL2, NIPAL3, NIPAL4, NPC1, NPC1L1, RHAG, RHBG, RHCE, RHCG, RHD, SFXN1, SFXN2, SFXN3, SFXN4, SFXN5, SLC10A1, SLC10A2, SLC10A3, SLC10A4, SLC10A5, SLC10A6, SLC10A7, SLC11A1, SLC11A2, SLC12A1, SLC12A2, SLC12A3, SLC12A4, SLC12A5, SLC12A6, SLC12A7, SLC12A8, SLC12A9, SLC13A1, SLC13A2, SLC13A3, SLC13A4, SLC13A5, SLC14A1, SLC14A2, SLC15A1, SLC15A2, SLC15A3, SLC15A4, SLC15A5, SLC16A1, SLC16A10, SLC16A11, SLC16A12, SLC16A13, SLC16A14, SLC16A2, SLC16A3, SLC16A4, SLC16A5, SLC16A6, SLC16A7, SLC16A8, SLC16A9, SLC17A1, SLC17A2, SLC17A3, SLC17A4, SLC17A5, SLC17A6, SLC17A7, SLC17A8, SLC17A9, SLC18A1, SLC18A2, SLC18A3, SLC18B1, SLC19A1, SLC19A2, SLC19A3, SLC1A1, SLC1A2, SLC1A3, SLC1A4, SLC1A5, SLC1A6, SLC1A7, SLC20A1, SLC20A2, SLC22A1, SLC22A10, SLC22A11, SLC22A12, SLC22A13, SLC22A14, SLC22A15, SLC22A16, SLC22A17, SLC22A2, SLC22A23, SLC22A24, SLC22A25, SLC22A3, SLC22A31, SLC22A4, SLC22A5, SLC22A6, SLC22A7, SLC22A8, SLC22A9, SLC23A1, SLC23A2, SLC23A3, SLC24A1, SLC24A2, SLC24A3, SLC24A4, SLC24A5, SLC25A1, SLC25A10, SLC25A11, SLC25A12, SLC25A13, SLC25A14, SLC25A15, SLC25A16, SLC25A17, SLC25A18, SLC25A19, SLC25A2, SLC25A20, SLC25A21, SLC25A22, SLC25A23, SLC25A24, SLC25A25, SLC25A26, SLC25A27, SLC25A28, SLC25A29, SLC25A3, SLC25A30, SLC25A31, SLC25A32, SLC25A33, SLC25A34, SLC25A35, SLC25A36, SLC25A37, SLC25A38, SLC25A39, SLC25A4, SLC25A40, SLC25A41, SLC25A42, SLC25A43, SLC25A44, SLC25A45, SLC25A46, SLC25A47, SLC25A48, SLC25A5, SLC25A51, SLC25A52, SLC25A53, SLC25A6, SLC26A1, SLC26A11, SLC26A2, SLC26A3, SLC26A4, SLC26A5, SLC26A6, SLC26A7, SLC26A8, SLC26A9, SLC27A1, SLC27A2, SLC27A3, SLC27A4, SLC27A5, SLC27A6, SLC28A1, SLC28A2, SLC28A3, SLC29A1, SLC29A2, SLC29A3, SLC29A4, SLC2A1, SLC2A10, SLC2A11, SLC2A12, SLC2A13, SLC2A14, SLC2A2, SLC2A3, SLC2A4, SLC2A5, SLC2A6, SLC2A7, SLC2A8, SLC2A9, SLC30A1, SLC30A10, SLC30A2, SLC30A3, SLC30A4, SLC30A5, SLC30A6, SLC30A7, SLC30A8, SLC30A9, SLC31A1, SLC31A2, SLC32A1, SLC33A1, SLC33A2, SLC34A1, SLC34A2, SLC34A3, SLC35A1, SLC35A2, SLC35A3, SLC35A4, SLC35A5, SLC35B1, SLC35B2, SLC35B3, SLC35B4, SLC35C1, SLC35D1, SLC35D2, SLC35D3, SLC35D4, SLC35E1, SLC35E2B, SLC35E3, SLC35E4, SLC35F1, SLC35F2, SLC35F3, SLC35F4, SLC35F5, SLC35F6, SLC35G1, SLC35G2, SLC35G3, SLC35G4, SLC35G5, SLC35G6, SLC35H1, SLC36A1, SLC36A2, SLC36A3, SLC36A4, SLC37A1, SLC37A2, SLC37A3, SLC37A4, SLC38A1, SLC38A10, SLC38A11, SLC38A12, SLC38A2, SLC38A3, SLC38A4, SLC38A5, SLC38A6, SLC38A7, SLC38A8, SLC38A9, SLC39A1, SLC39A10, SLC39A11, SLC39A12, SLC39A13, SLC39A14, SLC39A2, SLC39A3, SLC39A4, SLC39A5, SLC39A6, SLC39A7, SLC39A8, SLC39A9, SLC3A1, SLC3A2, SLC40A1, SLC41A1, SLC41A2, SLC41A3, SLC43A1, SLC43A2, SLC43A3, SLC44A1, SLC44A2, SLC44A3, SLC44A4, SLC44A5, SLC45A1, SLC45A2, SLC45A3, SLC45A4, SLC46A1, SLC46A2, SLC46A3, SLC47A1, SLC47A2, SLC48A1, SLC49A3, SLC49A4, SLC4A1, SLC4A10, SLC4A11, SLC4A2, SLC4A3, SLC4A4, SLC4A5, SLC4A7, SLC4A8, SLC4A9, SLC50A1, SLC51A, SLC51B, SLC52A1, SLC52A2, SLC52A3, SLC5A1, SLC5A10, SLC5A11, SLC5A12, SLC5A2, SLC5A3, SLC5A4, SLC5A5, SLC5A6, SLC5A7, SLC5A8, SLC5A9, SLC60A1, SLC60A2, SLC61A1, SLC66A1, SLC66A2, SLC66A3, SLC67A1, SLC6A1, SLC6A11, SLC6A12, SLC6A13, SLC6A14, SLC6A15, SLC6A16, SLC6A17, SLC6A18, SLC6A19, SLC6A2, SLC6A20, SLC6A3, SLC6A4, SLC6A5, SLC6A6, SLC6A7, SLC6A8, SLC6A9, SLC7A1, SLC7A10, SLC7A11, SLC7A13, SLC7A14, SLC7A2, SLC7A3, SLC7A4, SLC7A5, SLC7A6, SLC7A7, SLC7A8, SLC7A9, SLC8A1, SLC8A2, SLC8A3, SLC8B1, SLC9A1, SLC9A2, SLC9A3, SLC9A4, SLC9A5, SLC9A6, SLC9A7, SLC9A8, SLC9A9, SLC9B1, SLC9B2, SLC9C1, SLC9C2, SLCO1A2, SLCO1B1, SLCO1B3, SLCO1C1, SLCO2A1, SLCO2B1, SLCO3A1, SLCO4A1, SLCO4C1, SLCO5A1, SLCO6A1, SPNS1, SPNS2, SPNS3, SV2A, SV2B, SV2C, SVOP, SVOPL, TMEM144, TMEM163, TMEM165, TMEM184A, TMEM184B, TMEM184C, TUSC3, UCP1, UCP2, UCP3, XPR1
Column: 44320_2025_108_MOESM4_ESM.xlsx-dataset-Unnamed_8

Genes (229): ANKH, CCL21, CLN3, CTNS, FLVCR1, FLVCR2, LETM1, MAGT1, MFSD12, MFSD2A, MFSD6, MFSD6L, MFSD8, MPC1, MPDU1, MTCH2, NIPA1, NIPAL4, NPC1, NPC1L1, OCA2, RHAG, SFXN4, SLC10A2, SLC10A5, SLC10A6, SLC10A7, SLC11A1, SLC11A2, SLC12A1, SLC12A2, SLC12A3, SLC12A4, SLC12A5, SLC12A6, SLC13A5, SLC14A1, SLC15A2, SLC15A4, SLC16A1, SLC16A11, SLC16A12, SLC16A2, SLC16A4, SLC16A9, SLC17A1, SLC17A2, SLC17A3, SLC17A4, SLC17A5, SLC17A8, SLC17A9, SLC18A2, SLC18A3, SLC18B1, SLC19A2, SLC19A3, SLC1A1, SLC1A2, SLC1A3, SLC1A4, SLC1A5, SLC20A2, SLC22A1, SLC22A11, SLC22A12, SLC22A2, SLC22A31, SLC22A4, SLC22A5, SLC22A8, SLC24A1, SLC24A4, SLC24A5, SLC25A1, SLC25A10, SLC25A11, SLC25A12, SLC25A13, SLC25A15, SLC25A16, SLC25A19, SLC25A20, SLC25A21, SLC25A22, SLC25A24, SLC25A25, SLC25A26, SLC25A29, SLC25A3, SLC25A32, SLC25A37, SLC25A38, SLC25A4, SLC25A41, SLC25A42, SLC25A46, SLC26A1, SLC26A2, SLC26A3, SLC26A4, SLC26A5, SLC26A6, SLC26A7, SLC26A8, SLC26A9, SLC27A2, SLC27A3, SLC27A4, SLC27A5, SLC28A2, SLC29A1, SLC29A3, SLC2A1, SLC2A10, SLC2A13, SLC2A2, SLC2A3, SLC2A4, SLC2A9, SLC30A10, SLC30A2, SLC30A4, SLC30A5, SLC30A7, SLC30A8, SLC30A9, SLC32A1, SLC33A1, SLC34A1, SLC34A2, SLC34A3, SLC35A1, SLC35A2, SLC35A3, SLC35B2, SLC35B3, SLC35C1, SLC35D1, SLC35G2, SLC35G5, SLC35G6, SLC36A1, SLC36A2, SLC37A4, SLC38A10, SLC38A8, SLC38A9, SLC39A1, SLC39A11, SLC39A13, SLC39A14, SLC39A3, SLC39A4, SLC39A5, SLC39A8, SLC3A1, SLC3A2, SLC40A1, SLC41A1, SLC44A1, SLC44A2, SLC44A4, SLC45A1, SLC45A2, SLC45A3, SLC45A4, SLC46A1, SLC47A1, SLC49A3, SLC49A4, SLC4A1, SLC4A11, SLC4A2, SLC4A4, SLC4A7, SLC4A8, SLC51A, SLC51B, SLC52A1, SLC52A2, SLC52A3, SLC5A1, SLC5A12, SLC5A2, SLC5A5, SLC5A6, SLC5A7, SLC5A8, SLC5A9, SLC67A1, SLC6A1, SLC6A15, SLC6A16, SLC6A17, SLC6A18, SLC6A19, SLC6A2, SLC6A20, SLC6A3, SLC6A4, SLC6A5, SLC6A6, SLC6A8, SLC6A9, SLC7A14, SLC7A7, SLC7A9, SLC9A1, SLC9A2, SLC9A3, SLC9A4, SLC9A5, SLC9A6, SLC9A7, SLC9A9, SLC9B1, SLCO1B1, SLCO1B3, SLCO2A1, SLCO2B1, SLCO4A1, SPNS2, TMEM165, TUSC3, UCP2, UCP3, UNC93A, XPR1
Column: 44320_2025_108_MOESM5_ESM.xlsx-dataset-Goldmann_et_al_Data-_and_knowledge-derived_functional_landscape_of_human_solute_carriers_2025

Genes (228): ANKH, CLN3, CTNS, FLVCR1, FLVCR2, LETM1, MAGT1, MFSD12, MFSD2A, MFSD6, MFSD6L, MFSD8, MPC1, MPDU1, MTCH2, NIPA1, NIPAL4, NPC1, NPC1L1, OCA2, RHAG, SFXN4, SLC10A2, SLC10A5, SLC10A6, SLC10A7, SLC11A1, SLC11A2, SLC12A1, SLC12A2, SLC12A3, SLC12A4, SLC12A5, SLC12A6, SLC13A5, SLC14A1, SLC15A2, SLC15A4, SLC16A1, SLC16A11, SLC16A12, SLC16A2, SLC16A4, SLC16A9, SLC17A1, SLC17A2, SLC17A3, SLC17A4, SLC17A5, SLC17A8, SLC17A9, SLC18A2, SLC18A3, SLC18B1, SLC19A2, SLC19A3, SLC1A1, SLC1A2, SLC1A3, SLC1A4, SLC1A5, SLC20A2, SLC22A1, SLC22A11, SLC22A12, SLC22A2, SLC22A31, SLC22A4, SLC22A5, SLC22A8, SLC24A1, SLC24A4, SLC24A5, SLC25A1, SLC25A10, SLC25A11, SLC25A12, SLC25A13, SLC25A15, SLC25A16, SLC25A19, SLC25A20, SLC25A21, SLC25A22, SLC25A24, SLC25A25, SLC25A26, SLC25A29, SLC25A3, SLC25A32, SLC25A37, SLC25A38, SLC25A4, SLC25A41, SLC25A42, SLC25A46, SLC26A1, SLC26A2, SLC26A3, SLC26A4, SLC26A5, SLC26A6, SLC26A7, SLC26A8, SLC26A9, SLC27A2, SLC27A3, SLC27A4, SLC27A5, SLC28A2, SLC29A1, SLC29A3, SLC2A1, SLC2A10, SLC2A13, SLC2A2, SLC2A3, SLC2A4, SLC2A9, SLC30A10, SLC30A2, SLC30A4, SLC30A5, SLC30A7, SLC30A8, SLC30A9, SLC32A1, SLC33A1, SLC34A1, SLC34A2, SLC34A3, SLC35A1, SLC35A2, SLC35A3, SLC35B2, SLC35B3, SLC35C1, SLC35D1, SLC35G2, SLC35G5, SLC35G6, SLC36A1, SLC36A2, SLC37A4, SLC38A10, SLC38A8, SLC38A9, SLC39A1, SLC39A11, SLC39A13, SLC39A14, SLC39A3, SLC39A4, SLC39A5, SLC39A8, SLC3A1, SLC3A2, SLC40A1, SLC41A1, SLC44A1, SLC44A2, SLC44A4, SLC45A1, SLC45A2, SLC45A3, SLC45A4, SLC46A1, SLC47A1, SLC49A3, SLC49A4, SLC4A1, SLC4A11, SLC4A2, SLC4A4, SLC4A7, SLC4A8, SLC51A, SLC51B, SLC52A1, SLC52A2, SLC52A3, SLC5A1, SLC5A12, SLC5A2, SLC5A5, SLC5A6, SLC5A7, SLC5A8, SLC5A9, SLC67A1, SLC6A1, SLC6A15, SLC6A16, SLC6A17, SLC6A18, SLC6A19, SLC6A2, SLC6A20, SLC6A3, SLC6A4, SLC6A5, SLC6A6, SLC6A8, SLC6A9, SLC7A14, SLC7A7, SLC7A9, SLC9A1, SLC9A2, SLC9A3, SLC9A4, SLC9A5, SLC9A6, SLC9A7, SLC9A9, SLC9B1, SLCO1B1, SLCO1B3, SLCO2A1, SLCO2B1, SLCO4A1, SPNS2, TMEM165, TUSC3, UCP2, UCP3, UNC93A, XPR1
Column: 44320_2025_108_MOESM5_ESM.xlsx-dataset-Unnamed_1

Genes (443): ANKH, CLN3, FLVCR1, FLVCR2, LETM1, LETM2, LETMD1, MAGT1, MFSD1, MFSD11, MFSD12, MFSD2A, MFSD2B, MFSD6, MFSD6L, MFSD8, MPC1, MPC1L, MPC2, MTCH1, MTCH2, NIPA1, NIPA2, NIPAL1, NIPAL2, NIPAL3, NIPAL4, NPC1, NPC1L1, OCA2, RHAG, RHBG, RHCG, SFXN1, SFXN2, SFXN3, SFXN4, SFXN5, SLC10A1, SLC10A2, SLC10A3, SLC10A4, SLC10A5, SLC10A6, SLC10A7, SLC11A1, SLC11A2, SLC12A1, SLC12A2, SLC12A3, SLC12A4, SLC12A5, SLC12A6, SLC12A7, SLC12A8, SLC12A9, SLC13A1, SLC13A2, SLC13A3, SLC13A4, SLC13A5, SLC14A1, SLC14A2, SLC15A1, SLC15A2, SLC15A3, SLC15A4, SLC15A5, SLC16A1, SLC16A10, SLC16A11, SLC16A12, SLC16A13, SLC16A14, SLC16A2, SLC16A3, SLC16A4, SLC16A5, SLC16A6, SLC16A7, SLC16A8, SLC16A9, SLC17A1, SLC17A2, SLC17A3, SLC17A4, SLC17A5, SLC17A6, SLC17A7, SLC17A8, SLC17A9, SLC18A1, SLC18A2, SLC18A3, SLC18B1, SLC19A1, SLC19A2, SLC19A3, SLC1A1, SLC1A2, SLC1A3, SLC1A4, SLC1A5, SLC1A6, SLC1A7, SLC20A1, SLC20A2, SLC22A1, SLC22A10, SLC22A11, SLC22A12, SLC22A13, SLC22A14, SLC22A15, SLC22A16, SLC22A17, SLC22A2, SLC22A23, SLC22A24, SLC22A25, SLC22A3, SLC22A31, SLC22A4, SLC22A5, SLC22A6, SLC22A7, SLC22A8, SLC22A9, SLC23A1, SLC23A2, SLC23A3, SLC24A1, SLC24A2, SLC24A3, SLC24A4, SLC24A5, SLC25A1, SLC25A10, SLC25A11, SLC25A12, SLC25A13, SLC25A14, SLC25A15, SLC25A16, SLC25A17, SLC25A18, SLC25A19, SLC25A2, SLC25A20, SLC25A21, SLC25A22, SLC25A23, SLC25A24, SLC25A25, SLC25A26, SLC25A27, SLC25A28, SLC25A29, SLC25A3, SLC25A30, SLC25A31, SLC25A32, SLC25A33, SLC25A34, SLC25A35, SLC25A36, SLC25A37, SLC25A38, SLC25A39, SLC25A4, SLC25A40, SLC25A41, SLC25A42, SLC25A43, SLC25A44, SLC25A45, SLC25A46, SLC25A47, SLC25A48, SLC25A5, SLC25A51, SLC25A52, SLC25A53, SLC25A6, SLC26A1, SLC26A11, SLC26A2, SLC26A3, SLC26A4, SLC26A5, SLC26A6, SLC26A7, SLC26A8, SLC26A9, SLC27A1, SLC27A2, SLC27A3, SLC27A4, SLC27A5, SLC27A6, SLC28A1, SLC28A2, SLC28A3, SLC29A1, SLC29A2, SLC29A3, SLC29A4, SLC2A1, SLC2A10, SLC2A11, SLC2A12, SLC2A13, SLC2A14, SLC2A2, SLC2A3, SLC2A4, SLC2A5, SLC2A6, SLC2A7, SLC2A8, SLC2A9, SLC30A1, SLC30A10, SLC30A2, SLC30A3, SLC30A4, SLC30A5, SLC30A6, SLC30A7, SLC30A8, SLC30A9, SLC31A1, SLC31A2, SLC32A1, SLC33A1, SLC33A2, SLC34A1, SLC34A2, SLC34A3, SLC35A1, SLC35A2, SLC35A3, SLC35A4, SLC35A5, SLC35B1, SLC35B2, SLC35B3, SLC35B4, SLC35C1, SLC35D1, SLC35D2, SLC35D3, SLC35D4, SLC35E1, SLC35E2B, SLC35E3, SLC35E4, SLC35F1, SLC35F2, SLC35F3, SLC35F4, SLC35F5, SLC35F6, SLC35G1, SLC35G2, SLC35G3, SLC35G4, SLC35G5, SLC35G6, SLC35H1, SLC36A1, SLC36A2, SLC36A3, SLC36A4, SLC37A1, SLC37A2, SLC37A3, SLC37A4, SLC38A1, SLC38A10, SLC38A11, SLC38A12, SLC38A2, SLC38A3, SLC38A4, SLC38A5, SLC38A6, SLC38A7, SLC38A8, SLC38A9, SLC39A1, SLC39A10, SLC39A11, SLC39A12, SLC39A13, SLC39A14, SLC39A2, SLC39A3, SLC39A4, SLC39A5, SLC39A6, SLC39A7, SLC39A8, SLC39A9, SLC3A1, SLC3A2, SLC40A1, SLC41A1, SLC41A2, SLC41A3, SLC43A1, SLC43A2, SLC43A3, SLC44A1, SLC44A2, SLC44A3, SLC44A4, SLC44A5, SLC45A1, SLC45A2, SLC45A3, SLC45A4, SLC46A1, SLC46A2, SLC46A3, SLC47A1, SLC47A2, SLC48A1, SLC49A3, SLC49A4, SLC4A1, SLC4A10, SLC4A11, SLC4A2, SLC4A3, SLC4A4, SLC4A5, SLC4A7, SLC4A8, SLC4A9, SLC50A1, SLC51A, SLC51B, SLC52A1, SLC52A2, SLC52A3, SLC5A1, SLC5A10, SLC5A11, SLC5A12, SLC5A2, SLC5A3, SLC5A4, SLC5A5, SLC5A6, SLC5A7, SLC5A8, SLC5A9, SLC60A1, SLC60A2, SLC61A1, SLC67A1, SLC67A2, SLC68A1, SLC6A1, SLC6A11, SLC6A12, SLC6A13, SLC6A14, SLC6A15, SLC6A16, SLC6A17, SLC6A18, SLC6A19, SLC6A2, SLC6A20, SLC6A3, SLC6A4, SLC6A5, SLC6A6, SLC6A7, SLC6A8, SLC6A9, SLC71A1, SLC71A2, SLC75A1, SLC7A1, SLC7A10, SLC7A11, SLC7A13, SLC7A14, SLC7A2, SLC7A3, SLC7A4, SLC7A5, SLC7A6, SLC7A7, SLC7A8, SLC7A9, SLC8A1, SLC8A2, SLC8A3, SLC8B1, SLC9A1, SLC9A2, SLC9A3, SLC9A4, SLC9A5, SLC9A6, SLC9A7, SLC9A8, SLC9A9, SLC9B1, SLC9B2, SLC9C1, SLC9C2, SLCO1A2, SLCO1B1, SLCO1B3, SLCO1C1, SLCO2A1, SLCO2B1, SLCO3A1, SLCO4A1, SLCO4C1, SLCO5A1, SLCO6A1, SPNS1, SPNS2, SPNS3, SV2A, SV2B, SV2C, SVOP, SVOPL, TMEM165, TUSC3, UCP1, UCP2, UCP3, UNC93A, UNC93B1, XPR1
Column: 44320_2025_108_MOESM6_ESM.xlsx-dataset-Goldmann_et_al_Data-_and_knowledge-derived_functional_landscape_of_human_solute_carriers_2025; 44320_2025_108_MOESM8_ESM.xlsx-dataset-Goldmann_et_al_Data-_and_knowledge-derived_functional_landscape_of_human_solute_carriers_2025; 44320_2025_108_MOESM8_ESM.xlsx-dataset-Unnamed_3

Genes (328): ANKH, FLVCR1, FLVCR2, LETM1, MAGT1, MFSD12, MFSD2A, MFSD2B, MPC1, MPC1L, MPC2, NIPA2, NPC1, NPC1L1, OCA2, RHAG, RHBG, RHCG, SFXN1, SFXN2, SLC10A1, SLC10A2, SLC10A6, SLC11A1, SLC11A2, SLC12A1, SLC12A2, SLC12A3, SLC12A4, SLC12A5, SLC12A6, SLC12A7, SLC12A9, SLC13A1, SLC13A2, SLC13A3, SLC13A4, SLC13A5, SLC14A1, SLC14A2, SLC15A1, SLC15A2, SLC15A3, SLC15A4, SLC16A1, SLC16A10, SLC16A11, SLC16A12, SLC16A2, SLC16A3, SLC16A5, SLC16A7, SLC16A8, SLC16A9, SLC17A1, SLC17A2, SLC17A3, SLC17A4, SLC17A5, SLC17A6, SLC17A7, SLC17A8, SLC17A9, SLC18A1, SLC18A2, SLC18A3, SLC18B1, SLC19A1, SLC19A2, SLC19A3, SLC1A1, SLC1A2, SLC1A3, SLC1A4, SLC1A5, SLC1A6, SLC1A7, SLC20A1, SLC20A2, SLC22A1, SLC22A11, SLC22A12, SLC22A13, SLC22A14, SLC22A15, SLC22A16, SLC22A2, SLC22A24, SLC22A3, SLC22A4, SLC22A5, SLC22A6, SLC22A7, SLC22A8, SLC22A9, SLC23A1, SLC23A2, SLC24A1, SLC24A2, SLC24A3, SLC24A4, SLC24A5, SLC25A1, SLC25A10, SLC25A11, SLC25A12, SLC25A13, SLC25A14, SLC25A15, SLC25A17, SLC25A18, SLC25A19, SLC25A2, SLC25A20, SLC25A21, SLC25A22, SLC25A23, SLC25A24, SLC25A25, SLC25A26, SLC25A29, SLC25A3, SLC25A30, SLC25A31, SLC25A33, SLC25A36, SLC25A37, SLC25A38, SLC25A39, SLC25A4, SLC25A40, SLC25A42, SLC25A44, SLC25A47, SLC25A51, SLC25A52, SLC26A1, SLC26A11, SLC26A2, SLC26A3, SLC26A4, SLC26A5, SLC26A6, SLC26A7, SLC26A8, SLC26A9, SLC27A1, SLC27A2, SLC27A4, SLC27A6, SLC28A1, SLC28A2, SLC28A3, SLC29A1, SLC29A2, SLC29A3, SLC29A4, SLC2A1, SLC2A10, SLC2A11, SLC2A12, SLC2A13, SLC2A2, SLC2A3, SLC2A4, SLC2A5, SLC2A6, SLC2A7, SLC2A8, SLC2A9, SLC30A1, SLC30A10, SLC30A2, SLC30A3, SLC30A4, SLC30A5, SLC30A6, SLC30A7, SLC30A8, SLC30A9, SLC31A1, SLC31A2, SLC32A1, SLC33A1, SLC34A1, SLC34A2, SLC34A3, SLC35A1, SLC35A2, SLC35A3, SLC35A5, SLC35B1, SLC35B2, SLC35B3, SLC35B4, SLC35C1, SLC35D1, SLC35D2, SLC35D3, SLC35F3, SLC36A1, SLC36A2, SLC36A4, SLC37A1, SLC37A2, SLC37A3, SLC37A4, SLC38A1, SLC38A2, SLC38A3, SLC38A4, SLC38A5, SLC38A7, SLC38A8, SLC38A9, SLC39A1, SLC39A10, SLC39A12, SLC39A13, SLC39A14, SLC39A2, SLC39A4, SLC39A5, SLC39A6, SLC39A7, SLC39A8, SLC39A9, SLC40A1, SLC41A1, SLC41A2, SLC41A3, SLC43A1, SLC43A2, SLC43A3, SLC44A1, SLC44A2, SLC44A4, SLC45A1, SLC46A1, SLC46A2, SLC46A3, SLC47A1, SLC47A2, SLC48A1, SLC4A1, SLC4A10, SLC4A11, SLC4A2, SLC4A3, SLC4A4, SLC4A5, SLC4A7, SLC4A8, SLC4A9, SLC50A1, SLC51A, SLC52A1, SLC52A2, SLC52A3, SLC5A1, SLC5A10, SLC5A11, SLC5A12, SLC5A2, SLC5A3, SLC5A4, SLC5A5, SLC5A6, SLC5A7, SLC5A8, SLC5A9, SLC6A1, SLC6A11, SLC6A12, SLC6A13, SLC6A14, SLC6A15, SLC6A18, SLC6A19, SLC6A2, SLC6A20, SLC6A3, SLC6A4, SLC6A5, SLC6A6, SLC6A7, SLC6A8, SLC6A9, SLC75A1, SLC7A1, SLC7A10, SLC7A11, SLC7A2, SLC7A3, SLC7A5, SLC7A6, SLC7A7, SLC7A8, SLC7A9, SLC8A1, SLC8A2, SLC8A3, SLC8B1, SLC9A1, SLC9A2, SLC9A3, SLC9A5, SLC9A6, SLC9A7, SLC9A8, SLC9B2, SLCO1A2, SLCO1B1, SLCO1B3, SLCO1C1, SLCO2A1, SLCO2B1, SLCO3A1, SLCO4A1, SLCO4C1, SPNS1, SPNS2, TMEM165, TUSC3, UCP1, UCP2, UCP3, XPR1
Column: 44320_2025_108_MOESM7_ESM.xlsx-dataset-Goldmann_et_al_Data-_and_knowledge-derived_functional_landscape_of_human_solute_carriers_2025

Genes (32): CTNS, MFSD1, NIPA1, NIPAL1, NIPAL4, SFXN3, SLC16A13, SLC16A6, SLC23A3, SLC25A16, SLC25A27, SLC25A28, SLC25A32, SLC25A41, SLC25A48, SLC25A5, SLC25A53, SLC25A6, SLC27A5, SLC2A14, SLC38A10, SLC38A6, SLC39A11, SLC39A3, SLC45A2, SLC49A4, SLC61A1, SLC66A1, SLC6A17, SLC9A9, SLC9C1, TMEM163
Column: 44320_2025_108_MOESM7_ESM.xlsx-additional_evidence-Additional_evidence_as_curated_in_Meixner_et_al_2020_A_substrate-based_ontology_for_human_solute_carriers_Mol_Syst_Biol_16_e9652

Paper: PMC12130315
